Source: Rummagene, which extracts columns of genes from supplementary tables. Genes are given as human symbols even where the study used another organism, and not in the table's order.

Genes (5): TRPA1, TRPM8, TRPV1, TRPV2, TRPV4
Column: 424_2020_2460_MOESM1_ESM.docx-0-TRPs
Caption: processed for histological, immunohistochemical, ultrastructural, and gene expression analyses. The samples obtained from patients **1**  (DOCX 1805 kb)

Genes (8): B2M, GAPDH, HPRT1, TRPA1, TRPM8, TRPV1, TRPV2, TRPV4
Column: 424_2020_2460_MOESM1_ESM.docx-1-Gene
Caption: processed for histological, immunohistochemical, ultrastructural, and gene expression analyses. The samples obtained from patients **1**  (DOCX 1805 kb)

Paper: PMC7835199
